Paper: PMC11791453
Source: Rummagene, which extracts columns of genes from supplementary tables. Genes are given as human symbols even where the study used another organism, and not in the table's order.

Column: formative_v9i1e60286.nxml-Table_3-Feature_short_name
Genes (7): F9 F3 F7 F2 F8 ATP5PF F5
